Paper: PMC7236453
Gene lists read by software from the paper's tables and supplementary files (Rummagene). Names were converted to human gene symbols, whatever the organism studied; row order is not kept.

Column: 12859_2020_Article_3544.nxml--Characteristics
Caption: as an example, for which the worst result was achieved by SWT-CNN in Fig. **3**  The genes considered to be significantly associated with the 3-year overall survivals of OV by the univariate Cox regressionSACSSSC5DTSHRaCTD-2006C1.13LATS1HSPG2aAGPAT9STK38LCACNA1CAC005330.2aRP11-254F7.2MYH2ALDOAHIGD2ACOL1A1ANAPC7aGIPBRD1MCL1IGDCC4FABP4aCHCHD10C12orf5COL3A1FAM196BCTD-2583A14.10DLX4ANKRD46ABHD15COX4I1aEPHB4RP5-1024G6.5RPL10GP9RPL15SLC34A2aLINC00891CD81B4GALT4BEST3ARHGAP5CCDC38RP11-77 K12.10aMMP2GLMNMAFANCBP2aDOK6P2RY6aRP11-282O18.3FOLR1ORAI2FNBP1LNLGN2LL22NC03-2H8.4IER3IP1TRPC4RPS6RP11-894P9.2RPS25FTH1RP11-867G23.10aNPM2AP001372.2HOXD3XX-C283C717.1RGMB-AS1
Genes (52): ABHD15, ALDOA, ANAPC7, ANKRD46, ARHGAP5, B4GALT4, BEST3, BRD1, CACNA1C, CCDC38, CD81, CHCHD10, COL1A1, COL3A1, COX4I1, DLX4, DOK6, EPHB4, FABP4, FNBP1L, FOLR1, FTH1, GIP, GLMN, GP9, HIGD2A, HOXD3, HSPG2, IER3IP1, IGDCC4, INSYN2B, LATS1, MAFA, MCL1, MMP2, MYH2, NCBP2, NLGN2, NPM2, ORAI2, P2RY6, RPL10, RPL15, RPS25, RPS6, SACS, SLC34A2, SSC5D, STK38L, TIGAR, TRPC4, TSHR

Column: 12859_2020_3544_MOESM2_ESM.xls-HNSC-Characteristics
Caption: for which the worst result was achieved by SWT-CNN in Fig. 3c. From the **2**  Additional file 2. Results of the univariate Cox regression. Tables contain the genes considered to be significantly associated with the 3-year overall survivals of all the data set by the univariate Cox regression
Genes (9): BOLA3, CCR4, COX8A, GAPDH, GRAMD4, POLD2, PTPN22, TPI1, ZNF526

Column: 12859_2020_3544_MOESM2_ESM.xls-KIRC-Characteristics
Genes (52): ACAT1, ADAMTS6, AP1AR, ATP1B3, CASKIN2, CASP5, CDC45, CTU1, DHRS12, ECM1, EHBP1, ELOVL7, FBXL3, GPER1, HES6, HOXD3, IGDCC4, INSYN2B, KLF9, MAST2, MEGF10, METTL14, MMP21, NDC80, NEIL1, NSL1, NUP85, PCYOX1, PDK4, PIANP, PYM1, RBBP9, RHPN2, RPA1, SECISBP2L, SKA3, SLC5A6, SMARCD1, SNX7, SP5, TANGO6, TCAIM, TK1, TMEM120B, TMEM88, TOLLIP, TRPM8, USP50, VPS35L, WWP1, ZBP1, ZNF835

Column: 12859_2020_3544_MOESM2_ESM.xls-LGG-Characteristics
Genes (17): ACTG1, ATF7IP, BMERB1, CALHM6, MT-CO1, MT-CO2, MT-ND5, MT-ND6, NIPAL3, PTTG1, RPA2, RPS6, RSPH4A, SPARCL1, UBE2C, UNC5A, ZCCHC4

Column: 12859_2020_3544_MOESM2_ESM.xls-LIHC-Characteristics
Genes (21): ALB, APBB1IP, ATG12, CCDC174, CEP55, CXXC5, FAM135A, NKAIN1, PRKAA2, PTTG1, RIBC2, RPA2, RRM2B, SETD1A, SMARCD1, SMN2, SNCAIP, STK40, TDRD5, UNC5A, ZNF124

Column: 12859_2020_3544_MOESM2_ESM.xls-LUAD-Characteristics
Genes (55): ABCC1, ACAT1, ACTN1, ADAMTS6, ATG9A, ATP5F1D, ATP6V0A2, BCAR3, BEST2, CCNA2, CD109, CD180, CD1C, CHAF1B, CTU1, DNAJC8, DRAM2, EHBP1, ENOX1, FNIP2, GAPDH, IGFBP1, ING4, ITPK1, LAMB3, LDHA, LMTK3, MBTPS2, MCM5, NSL1, NTSR1, NUDT14, PLK1, PXMP4, RAD23A, SH3BP5, SH3TC2, SIRAL1, SLCO4C1, SPTA1, ST6GALNAC6, STK38L, TGDS, TMSB4X, TRIM16, TSHR, VKORC1, WEE2, ZBTB18, ZNF26, ZNF43, ZNF626, ZNF627, ZNF763, ZSCAN16

Column: 12859_2020_3544_MOESM2_ESM.xls-UCEC-Characteristics
Genes (12): ADI1, FOXE1, JPT1, LSM1, LY6K, MPST, MT-ATP6, MT-CYB, TSFM, UBE2C, UNC5A, ZNF512
